Gene lists read by software from the paper's tables and supplementary files (Rummagene). Names were converted to human gene symbols, whatever the organism studied; row order is not kept.

Genes (19): DGKZ, SLC38A10, BAHCC1, PDCD6IP, ZC2HC1A, QTGAL, MACF1, SREBF1, ZYX, TBC1D24, FAM169A, CLSTN1, EDIL3, COL9A3, LINGO3, TPP2, KCNU1, CSMD2, ZDHHC11
Column: tp2017130x1.docx-1-Unnamed_3
Caption: Click here for additional data file

Genes (20): LINGO3, SREBF1, ZC2HC1A, SLC38A10, CSMD2, PDCD6IP, BAHCC1, KCNU1, FAM169A, QTGAL, ZYX, TBC1D24, COL9A3, NAP1L2, TPP2, DGKZ, EDIL3, ZDHHC11, MACF1, CLSTN1
Column: tp2017130a.nxml--Gene
Caption: nominal P-value 0.0001 that did not reach a significant FDR cutoff is provided in **Table 3**  Top ranking CpG sites for PTSD and MDD and at nominal P-value 0.0001ZDHHC11CSMD2COL9A3IntergenicPDCD6IPTBC1D24FAM164AEDIL3MACF1BAHCC1LINGO3ZYXFAM169AB3GNTL1TPP2SLC38A10DGKZSREBF1KCNU1LOC100130274NAP1L2KIAA0664CLSTN1

Paper: PMC5537648
